Paper: PMC12360783
Gene lists read by software from the paper's tables and supplementary files (Rummagene). Names were converted to human gene symbols, whatever the organism studied; row order is not kept.

Column: elife-104302-supp1.xlsx-Sheet1-Unnamed_4
Genes (736): A2ML1, ABCF1, ABCF2, ACAD11, ACIN1, ACTA2, ACTB, ACTN4, ACTR2, ACTR3, ADAR, AFG2A, AFG2B, AHNAK, AKAP17A, AKR1B10, ALDH2, ALDH9A1, ALDOA, ALDOC, ALKBH5, ALYREF, ANXA1, ANXA2, ANXA4, ANXA5, AP2A1, APMAP, AQP5, AQR, ARCN1, ARF6, ARHGAP1, ARHGDIA, ARHGEF2, ARL6IP4, ARPC1A, ARPC2, ARPC4, ARPC5L, ASCC3, ASPRV1, ATP1A1, ATP2A1, ATP2A2, ATP5F1A, ATP5F1B, ATP6V1A, ATP6V1B1, ATP6V1B2, ATXN2, ATXN2L, AZGP1, BBX, BCLAF1, BKGD, BLM, BLMH, BMS1, BOP1, BPIFA1, BPIFB1, BRIX1, BUD13, C11orf98, C1orf35, C3, C8orf33, CA2, CAD, CALM1, CALML3, CANX, CAPG, CAPN1, CAPRIN1, CAPZA1, CAPZA2, CAPZB, CAT, CBR1, CBR3, CCT2, CCT3, CCT4, CCT6A, CCT8, CDC42, CDC5L, CDK12, CDSN, CEBPZ, CFL1, CHD1, CHERP, CHLSN, CHTOP, CKAP4, CKM, CLIC1, CLIC3, CLTC, CMAS, COPA, CPA4, CPSF1, CSDE1, CSTB, CTNNA1, CTSV, CTTN, CWF19L2, CYB5A, CYP4F22, DDOST, DDX1, DDX10, DDX17, DDX18, DDX21, DDX24, DDX27, DDX31, DDX39A, DDX3X, DDX41, DDX47, DDX5, DDX50, DDX51, DDX52, DDX54, DDX55, DDX56, DHX15, DHX30, DHX36, DHX37, DHX57, DHX8, DHX9, DIMT1, DIRAS2, DKC1, DMBT1, DMKN, DNAJA2, DNAJC9, DRG1, DSC2, DSG3, DSTN, DUSP14, DYNC1H1, DYNC1I2, DYNLL1, EBNA1BP2, ECM1, EEF1A1, EEF1G, EEF2, EFTUD2, EIF2S1, EIF2S3, EIF3A, EIF3B, EIF4A1, EIF4A3, EIF5B, EIF6, ELAVL1, ELOA, ENO1, EPPK1, EPRS1, ERLIN1, ESF1, ESYT1, EVPL, EWSR1, EXOSC10, EXOSC2, EXOSC5, EXOSC6, EXOSC7, EXOSC8, EXOSC9, EZH2, EZR, FABP5, FAM120A, FAM133A, FARSA, FASN, FBF1, FLNA, FLNB, FMR1, FRMD1, FTSJ3, FXR1, FXR2, G3BP2, G6PD, GAPDH, GAPDHS, GBA1, GDI1, GDI2, GDPD3, GEN1, GFAP, GGCT, GGH, GLYR1, GNL2, GNL3, GOT1, GPATCH1, GPATCH4, GPI, GRB14, GRSF1, GRWD1, GSN, GSPT1, GSTP1, GTF3C1, GTF3C3, GTPBP1, GTPBP4, GZF1, H1-1, H1-10, H1-2, H1-4, H1-5, H2AC17, H2AC8, H2BC12, H3-3B, H3-5, H3C12, H4C16, HAL, HBA2, HBB, HBD, HELZ, HELZ2, HEXB, HMOX1, HNRNPA0, HNRNPA1, HNRNPA2B1, HNRNPA3, HNRNPAB, HNRNPC, HNRNPCL1, HNRNPD, HNRNPDL, HNRNPF, HNRNPH1, HNRNPH3, HNRNPK, HNRNPL, HNRNPM, HNRNPR, HNRNPU, HNRNPUL1, HNRNPUL2, HP, HP1BP3, HSD17B4, HSP90AA1, HSP90AB1, HSPA1A, HSPA5, HSPA8, HSPA9, HSPB1, HSPD1, IARS1, IDE, IDH1, IGF2BP1, IGF2BP2, IGF2BP3, IGHMBP2, IL36G, ILF2, ILF3, IQGAP1, IRS4, JCHAIN, JPH1, KHSRP, KIF14, KIF18A, KIF1C, KIF23, KIF2A, KIN, KLK5, KNOP1, KPNA2, KPNB1, KRI1, KRT10, KRT16, KRT5, KRT78, LAMP1, LARP1, LARP1B, LARP4, LARP7, LAS1L, LCP1, LDHA, LDHB, LENG8, LGALS3, LGALSL, LIG3, LMNA, LRP2, LRRC47, LSG1, LSM12, LTF, LUC7L, LUC7L2, LYAR, LYPD5, LYZ, MAN1B1, MAP4K4, MAP7D1, MAP7D3, MARK2, MARK3, MARS1, MATR3, MCM3, MCM5, MCM7, MDGA2, MDH1, MDH2, MEP1B, MKI67, MME, MOV10, MPG, MPHOSPH10, MRPS22, MRTO4, MSN, MTDH, MTREX, MYBBP1A, MYH10, MYH9, MYL12B, MYL6, MYL6B, MYOCD, NACA, NAGK, NAP1L1, NAPA, NARS1, NAT10, NCBP1, NCCRP1, NEU2, NIBAN2, NIFK, NKAP, NKRF, NKTR, NME1, NOC3L, NOL11, NOM1, NONO, NOP14, NOP2, NOP58, NPEPPS, NPM1, NSD1, NSD2, NSUN2, NT5C3A, NUCLEOLIN, NUFIP2, NUP214, NUP42, NVL, OTUB1, P4HB, PABPC1, PABPC4, PARP1, PATZ1, PBRM1, PCBP1, PCBP3, PCMT1, PDCD11, PDCD6IP, PDLIM5, PELP1, PFKL, PFN1, PGAM1, PGAM2, PGAM5, PGD, PGK1, PGLS, PGM2, PGRMC1, PHF2, PHF8, PHGDH, PIP, PKM, PKP3, PLBD1, PLEC, PLP2, PLRG1, PLS3, PNN, PNP, POF1B, POLDIP3, POLR1A, POLR1B, POLR1G, POLR3A, POLRMT, POP1, POR, PPAN, PPIA, PPL, PPP1CC, PPP2R1A, PPP2R2A, PRDX1, PRDX2, PRDX6, PREP, PRKDC, PRP4K, PRPF19, PRPF3, PRPF40A, PRPF8, PRRC2A, PRRC2C, PRSS1, PRSS3, PSMA2, PSMA4, PSMA6, PSMA7, PSMB2, PSMB3, PSMB4, PSMB6, PSMC1, PSMD1, PTBP1, PTBP3, PUF60, PURA, PWP1, PWP2, QARS1, QSOX1, RAB10, RAB11A, RAB14, RAB1A, RAB25, RAB3D, RAB7A, RACGAP1, RACK1, RARS1, RBBP6, RBM14, RBM15, RBM25, RBM26, RBM27, RBM28, RBM34, RBM39, RBM4, RBMX, RCC2, RECQL4, RFC1, RFC2, RIOX2, RNH1, RNPS1, RO60, RPF2, RPL10, RPL10A, RPL11, RPL12, RPL13, RPL13A, RPL14, RPL15, RPL17, RPL18, RPL18A, RPL19, RPL21, RPL22, RPL23, RPL23A, RPL24, RPL26, RPL27, RPL27A, RPL28, RPL29, RPL3, RPL31, RPL32, RPL34, RPL35, RPL36, RPL37A, RPL4, RPL5, RPL6, RPL7, RPL7A, RPL8, RPLP0, RPLP1, RPLP2, RPN1, RPS10, RPS11, RPS13, RPS15, RPS15A, RPS18, RPS2, RPS23, RPS24, RPS25, RPS26, RPS3, RPS3A, RPS4X, RPS6, RPS7, RPS8, RPS9, RPSA, RRBP1, RRP12, RRP15, RRP1B, RSBN1, RSBN1L, RSL1D1, RSL24D1, RTCB, S100A11, S100A14, S100A16, SAFB2, SART1, SART3, SBSN, SCAF4, SDR9C7, SEPTIN6, SERPINB13, SERPINB2, SERPINB5, SERPINB8, SF3A1, SF3B1, SF3B2, SF3B3, SFN, SFPQ, SLC25A3, SLC25A5, SLC3A2, SLIT2, SLURP2, SMARCA4, SMARCA5, SMG6, SND1, SNRNP200, SPOUT1, SPTY2D1, SRBD1, SRPK1, SRPK2, SRRM1, SRRM2, SRSF1, SRSF11, SRSF2, SRSF3, SRSF4, SRSF5, SRSF6, SRSF7, SSB, SSR4, SSRP1, STAU1, SUGP2, SULT2B1, SYCP1, SYNCRIP, TAF2, TAGLN2, TALDO1, TARDBP, TARS1, TBC1D10B, TBL2, TBL3, TCOF1, TCP1, TEX10, TFRC, TGFB1, THOC2, THRAP3, TKT, TMEM33, TMPO, TMT1A, TNRC6A, TOLLIP, TOP1, TOP2A, TOP2B, TPI1, TPM3, TPPP3, TREX2, TRIM28, TRIM29, TRIM56, TRIP12, TRMT1L, TSR1, TTC5, TTF1, TTLL12, TUBA1B, TUBA3C, TUBA4A, TUBAL3, TUBB, TUBB2A, TUBB4A, TUBB4B, TUBB6, TUBB8B, TUFM, TUT7, TXN, TXNDC17, TYMP, U2AF2, U2SURP, UBA1, UBB, UBE2D3, UBE2L3, UPF1, USP10, USP7, UTP14A, UTP14C, UTP18, UTP3, VAT1, VCL, VCP, VDAC2, VIM, VPS35, WDR3, WDR36, WDR5, WDR75, XRCC1, XRCC5, XRCC6, XRN1, XRN2, YBX1, YBX3, YOD1, YTHDC2, YWHAE, YWHAG, YWHAZ, ZBTB11, ZC3H11A, ZC3H18, ZC3HAV1, ZCCHC17, ZFP91, ZFR, ZG16B, ZNF142, ZNF326, ZNF346, ZNF512B, ZNF638, ZNF800
